Paper: PMC9068604
Gene lists read by software from the paper's tables and supplementary files (Rummagene). Names were converted to human gene symbols, whatever the organism studied; row order is not kept.

Column: 41467_2022_30119_MOESM4_ESM.xlsx-Fig_2a-Unnamed_0
Genes (5): ADAMTS5, EPAS1, MMP13, MMP3, NOS2

Column: 41467_2022_30119_MOESM4_ESM.xlsx-Supplementary_Fig_3-3a; 41467_2022_30119_MOESM4_ESM.xlsx-Supplementary_Fig_3-3b
Genes (9): ADAM9, ADAMTS5, ADAMTSL2, EPAS1, MMP13, MMP2, MMP24, MMP3, NOS2
